Paper: PMC4490288
Gene lists read by software from the paper's tables and supplementary files (Rummagene). Names were converted to human gene symbols, whatever the organism studied; row order is not kept.

Column: tp201578x2.xls-S2_-_SOMAscan_twin_models-Unnamed_4; tp201578x2.xls-S3_-_TwinsUK_MMSE-Entrez_Gene_Symbol; tp201578x2.xls-S4_-_TwinsUK_MMSE_28-Entrez_Gene_Symbol; tp201578x2.xls-S5_-_TwinsUK_CANTAB_PAL_sr_1999-Entrez_Gene_Symbol; tp201578x2.xls-S6_-_TwinsUK_CANTAB_PAL_sr_2009-Entrez_Gene_Symbol; and 5 more
Caption: Click here for additional data file
Genes (1034): A2M, ABL1, ABL2, ACAN, ACE2, ACP1, ACP5, ACVR1B, ACVRL1, ACY1, ADAM12, ADAM9, ADAMTS1, ADAMTS13, ADAMTS15, ADAMTS4, ADAMTS5, ADCYAP1, ADGRE2, ADGRG5, ADIPOQ, ADSL, AFM, AGER, AGR2, AGRP, AGT, AHSG, AIF1, AIMP1, AIP, AK1, AKR1A1, AKR7A2, ALB, ALCAM, ALPL, AMH, AMHR2, AMN, ANG, ANGPT1, ANGPT2, ANGPT4, ANGPTL3, ANGPTL4, ANP32B, ANXA1, ANXA2, ANXA6, APCS, APOA1, APOB, APOD, APOE, APP, AREG, ARG1, ARID3A, ARPP19, ARSA, ARSB, ARTN, ASAH2, ASGR1, ATP5F1B, AURKA, AURKB, AZU1, B2M, BCAM, BCAN, BCAR3, BCL2, BCL2A1, BCL2L1, BDNF, BGN, BIRC3, BIRC5, BIRC7, BMP1, BMP10, BMP6, BMP7, BMPER, BMPR1A, BMPR2, BMX, BOC, BPI, BRF1, BSG, BST1, BTK, C1QBP, C1R, C1S, C2, C3, C5, C6, C7, C9, CA1, CA10, CA13, CA2, CA3, CA4, CA6, CA7, CA9, CADM1, CADM3, CALR, CAMK1, CAMK1D, CAMK2A, CAMK2B, CAMK2D, CAMKK1, CAPG, CASP10, CASP2, CASP3, CAST, CAT, CBX5, CCDC80, CCL1, CCL11, CCL13, CCL14, CCL15, CCL16, CCL17, CCL18, CCL19, CCL2, CCL20, CCL21, CCL22, CCL23, CCL24, CCL25, CCL27, CCL28, CCL3, CCL3L1, CCL4L1, CCL5, CCL7, CCL8, CCN2, CCN4, CCNB1, CD109, CD163, CD200, CD200R1, CD207, CD209, CD22, CD226, CD27, CD274, CD300C, CD33, CD36, CD4, CD40LG, CD48, CD55, CD5L, CD70, CD80, CD84, CD86, CDC37, CDC42BPB, CDH1, CDH12, CDH15, CDH2, CDH3, CDH5, CDH6, CDKN1B, CDNF, CDON, CFB, CFC1, CFD, CFH, CFHR5, CFI, CFL1, CFP, CHEK1, CHEK2, CHIT1, CHL1, CHRDL1, CHST15, CHST2, CHST6, CKAP2, CKB, CKM, CLEC11A, CLEC1B, CLEC4M, CLEC7A, CLIC1, CLU, CMA1, CMPK1, CNDP1, CNDP2, CNTF, CNTFR, CNTN1, CNTN2, CNTN4, CNTN5, COL18A1, COL23A1, COL8A1, COLEC11, COLEC12, COMMD7, COTL1, CPB2, CPE, CPNE1, CRIPTO, CRISP3, CRK, CRLF2, CRP, CRTAM, CSF1, CSF1R, CSF2, CSF3, CSF3R, CSK, CSN1S1, CSNK2A1, CST1, CST2, CST3, CST4, CST5, CST6, CST7, CTF1, CTLA4, CTSA, CTSB, CTSC, CTSD, CTSE, CTSG, CTSH, CTSS, CTSV, CTSZ, CX3CL1, CXCL1, CXCL10, CXCL11, CXCL12, CXCL13, CXCL16, CXCL5, CXCL6, CXCL8, CYCS, CYP3A4, DAPK2, DBNL, DCN, DCTN2, DCTPP1, DDC, DDR1, DDR2, DDX19B, DHH, DIABLO, DKK1, DKK3, DKK4, DKKL1, DLL1, DLL4, DMP1, DPP7, DPT, DSC3, DSG1, DSG2, DUSP3, DYNLL1, DYNLRB1, DYRK3, ECE1, ECM1, EDA, EDA2R, EDAR, EEF1B2, EFNB3, EGFR, EHMT2, EIF4A3, EIF4EBP2, EIF4G2, EIF5, EIF5A, EIF5B, ELANE, ENG, ENPP7, ENTPD1, ENTPD3, ENTPD5, EPB41, EPHA1, EPHA10, EPHA2, EPHA3, EPHA5, EPHB2, EPHB4, EPHB6, EPO, EPOR, EPS15L1, ERAP1, ERBB2, ERBB3, ERBB4, EREG, ERP29, ESAM, ESD, ESM1, ESR1, ETHE1, F10, F11, F2, F3, F5, F7, F9, FABP3, FABP5, FAM107A, FAM107B, FAP, FASLG, FCAR, FCER2, FCGR1A, FCGR3B, FCN1, FCN2, FCN3, FCRL3, FER, FETUB, FGF1, FGF10, FGF12, FGF16, FGF17, FGF18, FGF19, FGF2, FGF20, FGF23, FGF4, FGF5, FGF6, FGF7, FGF8, FGF9, FGFR1, FGFR2, FGFR3, FGFR4, FGG, FGR, FLRT1, FLT3, FLT3LG, FLT4, FN1, FOLH1, FRZB, FST, FSTL3, FUT3, FUT5, FYN, GAPDH, GAS1, GCG, GCKR, GDF11, GDF2, GDF5, GDF9, GDI2, GFAP, GFRA1, GFRA2, GFRA3, GHR, GK, GNLY, GNS, GOT1, GP1BA, GP6, GPC2, GPC3, GPC5, GPI, GPNMB, GPRASP2, GPT, GRAP2, GREM1, GRK2, GRN, GSN, GSTA3, GSTP1, GUF1, GZMA, GZMB, GZMH, H1-2, H2AZ1, HAMP, HAPLN1, HAT1, HAVCR2, HBEGF, HCK, HDAC8, HDGFL2, HGF, HGFAC, HIBADH, HINT1, HIPK3, HJV, HMGB1, HMGCR, HMOX2, HNRNPA2B1, HNRNPAB, HNRNPK, HP, HPGD, HPX, HRG, HS6ST1, HSD17B1, HSD17B10, HSPA1A, HSPA8, HSPD1, HTRA2, IBSP, ICAM1, ICAM2, ICAM3, ICAM5, ICOS, ICOSLG, IDE, IDS, IDUA, IFNG, IFNGR1, IFNL1, IFNL2, IGF1, IGF1R, IGF2R, IGFBP1, IGFBP2, IGFBP3, IGFBP4, IGFBP5, IGFBP6, IGFBP7, IL10, IL10RB, IL11, IL11RA, IL12RB1, IL12RB2, IL13, IL13RA1, IL15RA, IL16, IL17A, IL17B, IL17D, IL17F, IL17RA, IL17RB, IL17RC, IL17RD, IL18BP, IL18R1, IL18RAP, IL19, IL1A, IL1B, IL1R1, IL1RAP, IL1RAPL2, IL2, IL20, IL20RA, IL22, IL22RA1, IL22RA2, IL23R, IL24, IL25, IL27RA, IL2RA, IL2RG, IL3, IL33R, IL34, IL36R, IL37, IL3RA, IL4, IL4R, IL5, IL5RA, IL6, IL6R, IL6ST, IL7, IL7R, IMPDH1, IMPDH2, ING1, INHBA, INS, INSR, ITIH4, JAG1, JAG2, JAK2, JAM2, JAM3, JAML, KAT6A, KDR, KIF23, KIR2DL4, KIR3DL2, KIR3DS1, KIRREL3, KIT, KLK11, KLK12, KLK13, KLK14, KLK3, KLK4, KLK5, KLK6, KLK7, KLK8, KLKB1, KLRF1, KLRK1, KNG1, KPNB1, KRAS, KREMEN2, KRT18, KYNU, L1CAM, LAG3, LAYN, LBP, LCK, LCMT1, LCN2, LCORL, LDHB, LEP, LEPR, LGALS2, LGALS3, LGALS3BP, LGALS4, LGALS8, LGMN, LIFR, LILRB1, LILRB2, LIN7B, LMNB1, LPO, LRIG3, LRP8, LRPAP1, LRRTM1, LRRTM3, LSAMP, LTA, LTA4H, LTBR, LTF, LY86, LY9, LYN, LYVE1, LYZ, MAP2K1, MAP2K2, MAP2K4, MAPK1, MAPK11, MAPK12, MAPK13, MAPK14, MAPK3, MAPK8, MAPK9, MAPKAPK2, MAPKAPK3, MAPKAPK5, MAPT, MASP1, MATK, MATN2, MATN3, MB, MBD4, MBL2, MDH1, MDK, MDM2, MED1, MEPE, MET, METAP1, METAP2, MFGE8, MFRP, MIA, MICA, MICB, MIF, MMEL1, MMP1, MMP10, MMP12, MMP13, MMP14, MMP16, MMP17, MMP2, MMP3, MMP7, MMP8, MMP9, MPL, MPO, MRC1, MRC2, MSLN, MSN, MSR1, MST1, MST1R, NBL1, NCAM1, NCK1, NCR1, NCR2, NCR3, NGF, NID1, NID2, NLGN4X, NME1, NME2, NMT1, NOG, NOTCH1, NOTCH2, NOTCH3, NPPB, NR1D1, NR3C1, NRCAM, NRG1, NRP1, NRXN1, NRXN3, NSFL1C, NTF3, NTF4, NTN4, NTRK1, NTRK2, NTRK3, NUDCD3, NXPH1, OCIAD1, OLFM4, OLR1, OMD, OPCML, OSM, P4HB, PA2G4, PAFAH1B2, PAK3, PAK5, PAK6, PAPPA, PARK7, PC, PCSK7, PCSK9, PDCD1LG2, PDE11A, PDE2A, PDE3A, PDE4D, PDE5A, PDE7A, PDE9A, PDGFA, PDGFB, PDGFC, PDGFRB, PDIA3, PDK1, PDPK1, PDXP, PEBP1, PECAM1, PES1, PF4, PFDN5, PGAM1, PGD, PGF, PGK1, PGLYRP1, PI3, PIGR, PIK3CG, PIM1, PKM, PLA2G10, PLA2G1B, PLA2G2A, PLA2G2E, PLA2G5, PLA2G7, PLAT, PLAU, PLAUR, PLCG1, PLG, PLK1, PLXNC1, POMC, PON1, POR, POSTN, PPA1, PPBP, PPIA, PPIB, PPID, PPIE, PPIF, PPP3R1, PPY, PRDX1, PRDX5, PRDX6, PRKACA, PRKCA, PRKCB, PRKCD, PRKCG, PRKCI, PRKCQ, PRKCZ, PRL, PRLR, PROC, PROK1, PROS1, PRSS1, PRSS2, PRSS22, PRSS27, PRSS3, PRTN3, PSMA1, PSMA2, PSMA6, PSMD7, PSME1, PSME3, PSPN, PTEN, PTGS2, PTH, PTHLH, PTK2, PTK6, PTN, PTPN1, PTPN11, PTPN2, PTPN6, PYY, RAC1, RAD51, RAN, RARRES2, RASA1, RB1, RBM39, RBP4, RELT, REN, RET, RETN, RGMA, RGMB, ROBO2, ROBO3, ROR1, RPS27A, RPS3, RPS6KA3, RPS6KA5, RPS7, RPSA, RSPO2, RTN4, RTN4R, S100A9, SAA1, SBDS, SCARB2, SCARF1, SCARF2, SCGB2A1, SCT, SELE, SELL, SELP, SEMA3A, SEMA3E, SEMA6A, SERPINC1, SERPIND1, SERPINE1, SERPINE2, SERPINF2, SERPING1, SET, SEZ6L2, SFN, SFRP1, SFTPD, SGTA, SH2D1A, SHBG, SHC1, SHH, SIGLEC1, SIGLEC14, SIGLEC6, SIGLEC7, SIGLEC9, SIRT2, SKP1, SLAMF6, SLAMF7, SLC25A18, SLITRK5, SLPI, SMPDL3A, SNRPF, SNX4, SOD1, SOD2, SORCS2, SPARC, SPARCL1, SPHK1, SPHK2, SPINT1, SPINT2, SPOCK1, SPOCK2, SPON1, SPTAN1, SRC, SSRP1, SST, STAB2, STC1, STIP1, STK16, STK17B, STX1A, SYNCRIP, TACSTD2, TBK1, TBP, TEAD1, TEC, TEK, TF, TFF3, TFPI, TG, TGFB1, TGFB2, TGFB3, TGFBI, TGFBR2, TGFBR3, TGM3, THBS1, THBS2, THBS4, TIE1, TIMP1, TIMP2, TIMP3, TK1, TKT, TLR2, TMPRSS15, TNC, TNF, TNFAIP6, TNFRSF10A, TNFRSF10D, TNFRSF11A, TNFRSF11B, TNFRSF12A, TNFRSF13B, TNFRSF13C, TNFRSF14, TNFRSF17, TNFRSF18, TNFRSF19, TNFRSF1A, TNFRSF1B, TNFRSF21, TNFRSF25, TNFRSF4, TNFRSF6B, TNFRSF8, TNFRSF9, TNFSF11, TNFSF12, TNFSF13B, TNFSF14, TNFSF15, TNFSF18, TNFSF4, TNFSF8, TNFSF9, TOP1, TPI1, TPM1, TPM2, TPO, TPSB2, TPSG1, TPT1, TSLP, TXNDC12, TYK2, TYMS, TYRO3, UBE2I, UBE2L3, UBE2N, UCHL1, UFC1, UFM1, ULBP1, ULBP2, ULBP3, UNC5C, UNC5D, VCAM1, VEGFA, VEGFC, VIP, VTA1, VWF, WFIKKN2, WIF1, WNT7A, XCL1, XPNPEP1, XRCC6, YES1, ZAP70
